Paper: PMC9626335
Gene lists read by software from the paper's tables and supplementary files (Rummagene). Names were converted to human gene symbols, whatever the organism studied; row order is not kept.

Column: TCA-13-2951-s001.xlsx-Sheet1-Supplementary_Table_1_The_list_of_SWI_SNF_mutations_in_Non-small_Cell_Lung_Carcinomas
Caption: respectively (Figure 2(d)). The DNA and protein changes of SWI/SNF‐mut were listed in Table **S1**  Table S1 The list of SWI/SNF mutations in non–small cell lung carcinomas  Click here for additional data file
Genes (9): ARID1A, ARID1B, BCL11A, BRD7, PBRM1, SMARCA2, SMARCA4, SMARCB1, SMARCD1
